Paper: PMC8272058
Gene lists read by software from the paper's tables and supplementary files (Rummagene). Names were converted to human gene symbols, whatever the organism studied; row order is not kept.

Column: sensors-21-04590.nxml--Gauge
Caption: **Table 1**  Microdeformations measured by the gauges when applying a force of 98.1 N in each directionRG1G2G3G4G5G6
Genes (5): CLIC1, GPANK1, PRB3, BAG6, C6orf47
